Paper: PMC8762330
Gene lists read by software from the paper's tables and supplementary files (Rummagene). Names were converted to human gene symbols, whatever the organism studied; row order is not kept.

Column: Table4.XLSX-Supplementary_Table_3-Unnamed_1
Caption: Click here for additional data file
Genes (10): CAMK2N2 DRD2 GPRASP1 HMGCS2 ME3 NF1 NOG RIMKLB SLC25A16 SYDE2

Column: Table1.XLSX-Foglio1-Table_S1_Genes_analysed_in_the_discovery_phase_mapping_in_each_of_the_46_selected_regions
Caption: Click here for additional data file
Genes (91): AHI1 ANKRD55 BATF C1orf146 CBLB CD86 CDC37 CLEC16A DDX6 DIPK1A DKKL1 DPH5 EAF2 EFCAB13 ELMO1 EOMES ETV7 EVI5 EXTL2 FBXO40 GALC GFI1 GLMN GOLGB1 GPR65 HCLS1 HES5 HHEX HOXA1 ICAM3 IFNGR1 IKZF1 IL12B IL20RA IL22RA2 IL7 ILDR1 IQCB1 IRF8 ITGB3 JAZF1 KCTD20 KEAP1 KPNB1 MALT1 MERTK MMEL1 MORF4L1 MPV17L2 MYC NPEPPS OLIG3 PDE4A PHGDH PLEK PRM1 PRM2 PRM3 PTGER4 PUS10 RAVER1 RPAP2 RPL5 RPS6KB1 SCO2 SKAP2 SLAMF7 SLC15A2 SLC30A7 SOCS1 SP140 STAT1 STAT3 STAT4 STAT5A TAGAP TBKBP1 TBX21 TGFBR3 TM9SF2 TNFAIP3 TNFRSF14 TNFRSF1A TNFSF14 TNP2 TUBD1 TYK2 UBAC2 VCAM1 VMP1 ZC2HC1A

Column: Table3.XLSX-Table_S2-Table_S3_Gene-based_summary_statistics_for_the_98_genes_in_discovery_cohort_for_the_7_filtering_scenarios
Caption: Click here for additional data file
Genes (90): AHI1 ANKRD55 BATF CBLB CD86 CDC37 CLEC16A DDX6 DIPK1A DKKL1 DPH5 EAF2 EFCAB13 ELMO1 EOMES ETV7 EVI5 EXTL2 FBXO40 GALC GFI1 GLMN GOLGB1 GPR65 HCLS1 HES5 HHEX HOXA1 ICAM3 IFNGR1 IKZF1 IL12B IL20RA IL22RA2 IL7 ILDR1 IQCB1 IRF8 ITGB3 JAZF1 KCTD20 KEAP1 KPNB1 MALT1 MERTK MMEL1 MORF4L1 MPV17L2 MYC NPEPPS OLIG3 PDE4A PHGDH PLEK PRM1 PRM2 PRM3 PTGER4 PUS10 RAVER1 RPAP2 RPL5 RPS6KB1 SCO2 SKAP2 SLAMF7 SLC15A2 SLC30A7 SOCS1 SP140 STAT1 STAT3 STAT4 STAT5A TAGAP TBKBP1 TBX21 TGFBR3 TM9SF2 TNFAIP3 TNFRSF14 TNFRSF1A TNFSF14 TNP2 TUBD1 TYK2 UBAC2 VCAM1 VMP1 ZC2HC1A
